Source: Rummagene, which extracts columns of genes from supplementary tables. Genes are given as human symbols even where the study used another organism, and not in the table's order.

Genes (460): AHR AIRE ALX1 ALX3 ALX4 ARNT ARNT2 ARX ASCL2 ATF1 ATF2 ATF3 ATF6 ATF7 ATOH1 BACH1 BARX1 BARX2 BATF3 BCL6 BCL6B BMAL1 BPTF BRCA1 CDC5L CDX1 CDX2 CEBPA CEBPB CEBPD CEBPE CEBPG CEBPZ CENPB CLOCK CPEB1 CREB1 CREB3 CREB5 CREM CRX CSTA CTCF CTCFL CUX1 CUX2 CXXC1 DBP DDIT3 DLX1 DLX2 DLX3 DLX4 DLX5 DLX6 DMBX1 DPRX DRGX DUXA E2F1 E2F2 E2F3 E2F4 E2F5 E2F6 E2F7 E2F8 E4F1 EBF1 EGR2 EGR3 EGR4 ELF1 ELF2 ELF3 ELF5 ELK1 ELK3 ELK4 EMX1 EMX2 EOMES EPAS1 ERF ERG ESRRA ESRRB ESRRG ESX1 ETS1 ETS2 ETV1 ETV2 ETV3 ETV4 ETV5 ETV6 ETV7 EVX1 FEV FIGLA FLI1 FOS FOSB FOSL1 FOSL2 FOXA1 FOXA2 FOXA3 FOXB1 FOXC1 FOXC2 FOXD1 FOXD2 FOXD3 FOXF1 FOXF2 FOXG1 FOXH1 FOXI1 FOXJ2 FOXK1 FOXL1 FOXM1 FOXO1 FOXO3 FOXO4 FOXO6 FOXP2 FOXP3 FOXQ1 FUBP1 GABPA GATA2 GATA3 GATA4 GATA5 GBX1 GBX2 GCM1 GCM2 GFI1 GFI1B GLI1 GLI2 GLI3 GLIS1 GLIS2 GLIS3 GMEB2 GRHL1 GSC GSC2 GSX1 GSX2 HAND1 HBP1 HES1 HES5 HES7 HESX1 HEY1 HEY2 HIC1 HIC2 HIF1A HINFP HLF HLTF HMGA1 HMGA2 HMX1 HMX2 HMX3 HNF1A HNF1B HNF4A HNF4G HOMEZ HOXA1 HOXA10 HOXA11 HOXA13 HOXA2 HOXA7 HOXA9 HOXB1 HOXB13 HOXB2 HOXB3 HOXB6 HOXB7 HOXB8 HOXC10 HOXC11 HOXC12 HOXD11 HOXD12 HOXD13 HOXD3 HOXD8 HOXD9 HSF1 HSF2 HSF4 HSFY1 ID4 IKZF1 INSM1 IRF1 IRF2 IRF3 IRF4 IRF5 IRF7 IRF8 IRF9 IRX2 IRX3 ISL1 ISL2 ISX JDP2 JUN JUNB JUND KLF1 KLF12 KLF13 KLF14 KLF15 KLF16 KLF3 KLF4 KLF6 KLF8 LBX2 LEF1 LHX2 LHX3 LHX4 LHX6 LHX8 LHX9 LMX1A LMX1B MAF MAFA MAFB MAFF MAX MAZ MBD2 MECOM MECP2 MEF2A MEF2B MEF2C MEF2D MEIS1 MEIS2 MEIS3 MEOX1 MEOX2 MESP1 MITF MIXL1 MLX MNT MNX1 MSX1 MSX2 MTF1 MYB MYC MYCN MYF6 MYOD1 MYOG MZF1 NEUROG2 NFAT5 NFE2 NFIC NFIL3 NFKB2 NFYA NFYB NFYC NOBOX NOTO NR0B1 NR1D1 NR1H2 NR1H4 NR2C1 NR2C2 NR2E1 NR2E3 NR2F6 NR3C2 NR4A1 NR4A2 NR4A3 NR5A2 NR6A1 NRF1 NRL OLIG1 OLIG2 OLIG3 ONECUT1 OTX1 OTX2 OVOL1 PAX1 PAX3 PAX4 PAX6 PAX7 PAX8 PBX1 PBX2 PBX3 PDX1 PHOX2A PHOX2B PITX1 PITX2 PITX3 PPARD PRDM1 PRDM4 PROP1 PROX1 PRRX1 PRRX2 PTF1A PURA RARB RAX RAX2 REL RELB REST RFX1 RFX2 RFX3 RFX4 RFX5 RHOXF1 RORA RORC RREB1 RUNX1 RUNX2 RUNX3 RXRA RXRB RXRG SCRT1 SCRT2 SHOX SHOX2 SMAD1 SMAD2 SMAD3 SMAD4 SNAI1 SNAI2 SOX1 SOX10 SOX11 SOX13 SOX15 SOX17 SOX18 SOX2 SOX21 SOX3 SOX4 SOX5 SOX7 SOX8 SOX9 SP2 SP3 SP4 SPDEF SPI1 SPIB SPIC SPZ1 SRF SRY STAT2 STAT3 STAT4 STAT6 TBP TBR1 TBX1 TBX15 TBX19 TBX2 TBX20 TBX21 TBX3 TBX4 TBX5 TCF12 TCF4 TCF7 TEAD1 TEAD3 TEAD4 TEF TF TFAP4 TFCP2 TFE3 TFEB TGIF2 THAP1 TP53 USF1 USF2 VAX1 VAX2 VENTX VSX1 VSX2 WT1 XBP1 ZBED1 ZBTB6 ZEB1 ZFHX3 ZFX ZIC1 ZIC2 ZIC3 ZIC4 ZNF143 ZNF148 ZNF219 ZNF232 ZNF282 ZNF333 ZNF350 ZNF384 ZNF410 ZNF423 ZNF524 ZNF589 ZNF639 ZNF652 ZNF713 ZNF740 ZNF784
Column: EMMM-14-e14990-s009.xlsx-Sheet1-Dataset_EV3_diffTF_results_sorted_by_weighted_meanDifference
Caption: the GPR56high vs low group at an FDR of 10% (Fig 1F and Dataset **EV3**)  Dataset EV3  Click here for additional data file

Genes (416): AHR AIRE ALX1 ALX3 ALX4 ARNT ARNT2 ARX ASCL2 ATF1 ATF2 ATF3 ATF6 ATF7 ATOH1 BACH1 BARX1 BARX2 BATF3 BCL6 BCL6B BMAL1 BPTF BRCA1 CDC5L CDX1 CDX2 CEBPA CEBPB CEBPD CEBPE CEBPG CEBPZ CENPB CLOCK CPEB1 CREB1 CREB3 CREB5 CREM CRX CSTA CTCF CTCFL CUX1 CUX2 CXXC1 DBP DDIT3 DLX1 DLX2 DLX3 DLX4 DLX5 DLX6 DMBX1 DPRX DRGX DUXA E2F1 E2F2 E2F3 E2F4 E2F5 E2F6 E2F7 E2F8 E4F1 EBF1 EGR2 EGR3 EGR4 ELF1 ELF2 ELF3 ELF5 ELK1 ELK3 ELK4 EMX1 EMX2 EOMES EPAS1 ERF ERG ESRRA ESRRB ESRRG ESX1 ETS1 ETS2 ETV1 ETV2 ETV3 ETV4 ETV5 ETV6 ETV7 EVX1 FEV FIGLA FLI1 FOS FOSB FOSL1 FOSL2 FOXA1 FOXA2 FOXA3 FOXB1 FOXC1 FOXC2 FOXD1 FOXD2 FOXD3 FOXF1 FOXF2 FOXG1 FOXH1 FOXI1 FOXJ2 FOXK1 FOXL1 FOXM1 FOXO1 FOXO3 FOXO4 FOXO6 FOXP2 FOXP3 FOXQ1 FUBP1 GABPA GATA2 GATA3 GATA4 GATA5 GBX1 GBX2 GCM1 GCM2 GFI1 GFI1B GLI1 GLI2 GLI3 GLIS1 GLIS2 GLIS3 GMEB2 GRHL1 GSC GSC2 GSX1 GSX2 HAND1 HBP1 HES1 HES5 HES7 HESX1 HEY1 HEY2 HIC1 HIC2 HIF1A HINFP HLF HLTF HMGA1 HMGA2 HMX1 HMX2 HMX3 HNF1A HNF1B HNF4A HNF4G HOMEZ HSF1 HSF2 HSF4 HSFY1 ID4 IKZF1 INSM1 IRF1 IRF2 IRF3 IRF4 IRF5 IRF7 IRF8 IRF9 IRX2 IRX3 ISL1 ISL2 ISX JDP2 JUN JUNB JUND KLF1 KLF12 KLF13 KLF14 KLF15 KLF16 KLF3 KLF4 KLF6 KLF8 LBX2 LEF1 LHX2 LHX3 LHX4 LHX6 LHX8 LHX9 LMX1A LMX1B MAF MAFA MAFB MAFF MAX MAZ MBD2 MECOM MECP2 MEF2A MEF2B MEF2C MEF2D MEIS1 MEIS2 MEIS3 MEOX1 MEOX2 MESP1 MITF MIXL1 MLX MNT MNX1 MSX1 MSX2 MTF1 MYB MYC MYCN MYF6 MYOD1 MYOG MZF1 NEUROG2 NFAT5 NFE2 NFIC NFIL3 NFKB2 NFYA NFYB NFYC NOBOX NOTO NR0B1 NR1D1 NR1H2 NR1H4 NR2C1 NR2C2 NR2E1 NR2E3 NR2F6 NR3C2 NR4A1 NR4A2 NR4A3 NR5A2 NR6A1 NRF1 NRL OLIG1 OLIG2 OLIG3 ONECUT1 OTX1 OTX2 OVOL1 PAX1 PAX3 PAX4 PAX6 PAX7 PAX8 PBX1 PBX2 PBX3 PDX1 PITX1 PITX2 PITX3 PPARD PRDM1 PRDM4 PROP1 PROX1 PRRX1 PRRX2 PTF1A PURA RARB RAX RAX2 REL RELB REST RFX1 RFX2 RFX3 RFX4 RFX5 RORA RORC RREB1 RUNX1 RUNX2 RUNX3 RXRA RXRB RXRG SCRT1 SCRT2 SHOX SHOX2 SMAD1 SMAD2 SMAD3 SMAD4 SNAI1 SNAI2 SOX1 SOX10 SOX11 SOX13 SOX15 SOX17 SOX18 SOX2 SOX21 SOX3 SOX4 SOX5 SOX7 SOX8 SOX9 SP2 SP3 SP4 SPDEF SPI1 SPIB SPIC SPZ1 SRF SRY STAT2 STAT3 STAT4 STAT6 TBP TBR1 TBX1 TBX15 TBX19 TBX2 TBX20 TBX21 TBX3 TBX4 TBX5 TCF12 TCF4 TCF7 TEAD1 TEAD3 TEAD4 TEF TFAP4 TFCP2 TFE3 TFEB TGIF2 THAP1 TP53 USF1 USF2 VAX1 VAX2 VENTX VSX1 VSX2 WT1 XBP1 ZBED1 ZBTB6 ZEB1 ZFHX3 ZFX ZIC1 ZIC2 ZIC3 ZIC4
Column: EMMM-14-e14990-s009.xlsx-Sheet1-Unnamed_1
Caption: the GPR56high vs low group at an FDR of 10% (Fig 1F and Dataset **EV3**)  Dataset EV3  Click here for additional data file

Genes (490): AHR AIRE ALX1 ALX3 ALX4 ARNT ARNT2 ARX ASCL2 ATF1 ATF2 ATF3 ATF6 ATF7 ATOH1 BACH1 BARX1 BARX2 BATF BATF3 BCL6 BCL6B BMAL1 BPTF BRCA1 CDC5L CDX1 CDX2 CEBPA CEBPB CEBPD CEBPE CEBPG CEBPZ CENPB CLOCK CPEB1 CREB1 CREB3 CREB5 CREM CRX CSTA CTCF CTCFL CUX1 CUX2 CXXC1 DBP DDIT3 DLX1 DLX2 DLX3 DLX4 DLX5 DLX6 DMBX1 DPRX DRGX DUXA E2F1 E2F2 E2F3 E2F4 E2F5 E2F6 E2F7 E2F8 E4F1 EBF1 EGR1 EGR2 EGR3 EGR4 EHF ELF1 ELF2 ELF3 ELF5 ELK1 ELK3 ELK4 EMX1 EMX2 EOMES EPAS1 ERF ERG ESR1 ESR2 ESRRA ESRRB ESRRG ESX1 ETS1 ETS2 ETV1 ETV2 ETV3 ETV4 ETV5 ETV6 ETV7 EVX1 FEV FIGLA FLI1 FOS FOSB FOSL1 FOSL2 FOXA1 FOXA2 FOXA3 FOXB1 FOXC1 FOXC2 FOXD1 FOXD2 FOXD3 FOXF1 FOXF2 FOXG1 FOXH1 FOXI1 FOXJ2 FOXJ3 FOXK1 FOXL1 FOXM1 FOXO1 FOXO3 FOXO4 FOXO6 FOXP2 FOXP3 FOXQ1 FUBP1 GABPA GATA1 GATA2 GATA3 GATA4 GATA5 GATA6 GBX1 GBX2 GCM1 GCM2 GFI1 GFI1B GLI1 GLI2 GLI3 GLIS1 GLIS2 GLIS3 GMEB2 GRHL1 GSC GSC2 GSX1 GSX2 HAND1 HBP1 HES1 HES5 HES7 HESX1 HEY1 HEY2 HIC1 HIC2 HIF1A HINFP HLF HLTF HMGA1 HMGA2 HMX1 HMX2 HMX3 HNF1A HNF1B HNF4A HNF4G HOMEZ HOXA1 HOXA10 HOXA11 HOXA13 HOXA2 HOXA7 HOXA9 HOXB1 HOXB13 HOXB2 HOXB3 HOXB6 HOXB7 HOXB8 HOXC10 HOXC11 HOXC12 HOXD11 HOXD12 HOXD13 HOXD3 HOXD8 HOXD9 HSF1 HSF2 HSF4 HSFY1 ID4 IKZF1 INSM1 IRF1 IRF2 IRF3 IRF4 IRF5 IRF7 IRF8 IRF9 IRX2 IRX3 ISL1 ISL2 ISX JDP2 JUN JUNB JUND KLF1 KLF12 KLF13 KLF14 KLF15 KLF16 KLF3 KLF4 KLF6 KLF8 LBX2 LEF1 LHX2 LHX3 LHX4 LHX6 LHX8 LHX9 LMX1A LMX1B MAF MAFA MAFB MAFF MAFG MAFK MAX MAZ MBD2 MECOM MECP2 MEF2A MEF2B MEF2C MEF2D MEIS1 MEIS2 MEIS3 MEOX1 MEOX2 MESP1 MITF MIXL1 MLX MNT MNX1 MSX1 MSX2 MTF1 MYB MYC MYCN MYF6 MYOD1 MYOG MZF1 NANOG NEUROG2 NFAT5 NFE2 NFIA NFIC NFIL3 NFKB2 NFYA NFYB NFYC NOBOX NOTO NR0B1 NR1D1 NR1H2 NR1H4 NR1I2 NR1I3 NR2C1 NR2C2 NR2E1 NR2E3 NR2F6 NR3C1 NR3C2 NR4A1 NR4A2 NR4A3 NR5A2 NR6A1 NRF1 NRL OLIG1 OLIG2 OLIG3 ONECUT1 OTX1 OTX2 OVOL1 PAX1 PAX2 PAX3 PAX4 PAX5 PAX6 PAX7 PAX8 PBX1 PBX2 PBX3 PDX1 PHOX2A PHOX2B PITX1 PITX2 PITX3 PLAG1 PPARA PPARD PPARG PRDM1 PRDM4 PROP1 PROX1 PRRX1 PRRX2 PTF1A PURA RARA RARB RARG RAX RAX2 REL RELB REST RFX1 RFX2 RFX3 RFX4 RFX5 RHOXF1 RORA RORC RREB1 RUNX1 RUNX2 RUNX3 RXRA RXRB RXRG SCRT1 SCRT2 SHOX SHOX2 SMAD1 SMAD2 SMAD3 SMAD4 SNAI1 SNAI2 SOX1 SOX10 SOX11 SOX13 SOX15 SOX17 SOX18 SOX2 SOX21 SOX3 SOX4 SOX5 SOX7 SOX8 SOX9 SP1 SP2 SP3 SP4 SPDEF SPI1 SPIB SPIC SPZ1 SRF SRY STAT1 STAT2 STAT3 STAT4 STAT6 TAL1 TBP TBR1 TBX1 TBX15 TBX19 TBX2 TBX20 TBX21 TBX3 TBX4 TBX5 TCF12 TCF4 TCF7 TEAD1 TEAD3 TEAD4 TEF TFAP4 TFCP2 TFDP1 TFE3 TFEB TGIF1 TGIF2 THAP1 TLX1 TP53 TP73 USF1 USF2 VAX1 VAX2 VDR VENTX VSX1 VSX2 WT1 XBP1 ZBED1 ZBTB4 ZBTB6 ZEB1 ZFHX3 ZFX ZIC1 ZIC2 ZIC3 ZIC4 ZNF143 ZNF148 ZNF219 ZNF232 ZNF282 ZNF333 ZNF350 ZNF384 ZNF410 ZNF423 ZNF524 ZNF589 ZNF639 ZNF652 ZNF713 ZNF740 ZNF784
Column: EMMM-14-e14990-s009.xlsx-Sheet1-Unnamed_2
Caption: the GPR56high vs low group at an FDR of 10% (Fig 1F and Dataset **EV3**)  Dataset EV3  Click here for additional data file

Genes (596): AHR AIRE ALX1 ALX3 ALX4 AR ARID3A ARID5B ARNT ARNT2 ARX ASCL2 ATF1 ATF2 ATF3 ATF6 ATF7 ATOH1 BACH1 BARHL1 BARHL2 BARX1 BARX2 BATF BATF3 BCL11A BCL6 BCL6B BHLHA15 BHLHE22 BHLHE23 BHLHE40 BHLHE41 BMAL1 BPTF BRCA1 BSX CBFB CDC5L CDX1 CDX2 CEBPA CEBPB CEBPD CEBPE CEBPG CEBPZ CENPB CLOCK CPEB1 CREB1 CREB3 CREB3L1 CREB3L2 CREB5 CREM CRX CTCF CTCFL CUX1 CUX2 CXXC1 DBP DDIT3 DLX1 DLX2 DLX3 DLX4 DLX5 DLX6 DMBX1 DPRX DRGX DUXA E2F1 E2F2 E2F3 E2F4 E2F5 E2F6 E2F7 E2F8 E4F1 EBF1 EGR1 EGR2 EGR3 EGR4 EHF ELF1 ELF2 ELF3 ELF5 ELK1 ELK3 ELK4 EMX1 EMX2 EN1 EN2 ENO1 EOMES EPAS1 ERF ERG ESR1 ESR2 ESRRA ESRRB ESRRG ESX1 ETS1 ETS2 ETV1 ETV2 ETV3 ETV4 ETV5 ETV6 ETV7 EVX1 FEV FIGLA FLI1 FOS FOSB FOSL1 FOSL2 FOXA1 FOXA2 FOXA3 FOXB1 FOXC1 FOXC2 FOXD1 FOXD2 FOXD3 FOXF1 FOXF2 FOXG1 FOXH1 FOXI1 FOXJ2 FOXJ3 FOXK1 FOXL1 FOXM1 FOXO1 FOXO3 FOXO4 FOXO6 FOXP2 FOXP3 FOXQ1 FUBP1 GABPA GABPB1 GATA1 GATA2 GATA3 GATA4 GATA5 GATA6 GBX1 GBX2 GCM1 GCM2 GFI1 GFI1B GLI1 GLI2 GLI3 GLIS1 GLIS2 GLIS3 GMEB2 GRHL1 GSC GSC2 GSX1 GSX2 HAND1 HBP1 HES1 HES5 HES7 HESX1 HEY1 HEY2 HIC1 HIC2 HIF1A HINFP HIVEP1 HIVEP2 HLF HLTF HMBOX1 HMGA1 HMGA2 HMX1 HMX2 HMX3 HNF1A HNF1B HNF4A HNF4G HOXA1 HOXA10 HOXA11 HOXA13 HOXA2 HOXA5 HOXA7 HOXA9 HOXB1 HOXB13 HOXB2 HOXB3 HOXB6 HOXB7 HOXB8 HOXC10 HOXC11 HOXC12 HOXC13 HOXC6 HOXC8 HOXD10 HOXD11 HOXD12 HOXD13 HOXD3 HOXD4 HOXD8 HOXD9 HSF1 HSF2 HSF4 HSFY1 ID4 IKZF1 INSM1 IRF1 IRF2 IRF3 IRF4 IRF5 IRF7 IRF8 IRF9 IRX2 IRX3 ISL1 ISL2 ISX JDP2 JUN JUNB JUND KLF1 KLF12 KLF13 KLF14 KLF15 KLF16 KLF3 KLF4 KLF6 KLF8 LBX2 LEF1 LHX2 LHX3 LHX4 LHX6 LHX8 LHX9 LMX1A LMX1B MAF MAFA MAFB MAFF MAFG MAFK MAX MAZ MBD2 MECOM MECP2 MEF2A MEF2C MEF2D MEIS1 MEIS2 MEIS3 MEOX1 MEOX2 MESP1 MGA MITF MIXL1 MLX MLXIPL MNT MNX1 MSC MSX1 MSX2 MTF1 MYB MYBL1 MYBL2 MYC MYCN MYF6 MYOD1 MYOG MZF1 NANOG NEUROD1 NEUROD2 NEUROG2 NFAT5 NFATC1 NFATC2 NFATC3 NFATC4 NFE2 NFE2L1 NFE2L2 NFIA NFIC NFIL3 NFKB2 NFYA NFYB NFYC NHLH1 NKX2-1 NKX2-2 NKX2-3 NKX2-5 NKX2-8 NKX3-1 NKX3-2 NKX6-1 NKX6-2 NOBOX NOTO NR0B1 NR1D1 NR1H2 NR1H4 NR1I2 NR1I3 NR2C1 NR2C2 NR2E1 NR2E3 NR2F1 NR2F2 NR2F6 NR3C1 NR3C2 NR4A1 NR4A2 NR4A3 NR5A1 NR5A2 NR6A1 NRF1 NRL OLIG1 OLIG2 OLIG3 ONECUT1 ONECUT2 ONECUT3 OTX1 OTX2 OVOL1 PAX1 PAX2 PAX3 PAX4 PAX5 PAX6 PAX7 PAX8 PBX1 PBX2 PBX3 PDX1 PGR PHOX2A PHOX2B PITX1 PITX2 PITX3 PKNOX1 PKNOX2 PLAG1 PLAGL1 POU1F1 POU2F1 POU2F2 POU2F3 POU3F1 POU3F2 POU3F3 POU3F4 POU4F1 POU4F2 POU4F3 POU5F1 POU5F1B POU6F1 POU6F2 PPARA PPARD PPARG PRDM1 PRDM14 PRDM4 PROP1 PROX1 PRRX1 PRRX2 PTF1A PURA RARA RARB RARG RAX RAX2 REL RELA RELB REST RFX1 RFX2 RFX3 RFX4 RFX5 RHOXF1 RORA RORC RREB1 RUNX1 RUNX2 RUNX3 RXRA RXRB RXRG SCRT1 SCRT2 SHOX SHOX2 SMAD1 SMAD2 SMAD3 SMAD4 SMARCC1 SNAI1 SNAI2 SOX1 SOX10 SOX11 SOX13 SOX15 SOX17 SOX18 SOX2 SOX21 SOX3 SOX4 SOX5 SOX7 SOX8 SOX9 SP1 SP2 SP3 SP4 SPDEF SPI1 SPIB SPIC SPZ1 SREBF1 SREBF2 SRF SRY STAT1 STAT2 STAT3 STAT4 STAT5A STAT5B STAT6 TAL1 TBP TBR1 TBX1 TBX15 TBX19 TBX2 TBX20 TBX21 TBX3 TBX4 TBX5 TBXT TCF12 TCF3 TCF4 TCF7 TCF7L1 TCF7L2 TEAD1 TEAD3 TEAD4 TEF TFAP2A TFAP2B TFAP2C TFAP2D TFAP4 TFCP2 TFDP1 TFE3 TFEB TGIF1 TGIF2 TGIF2LX THAP1 THRA THRB TLX1 TP53 TP63 TP73 TWIST1 UBP1 UNCX USF1 USF2 VAX1 VAX2 VDR VENTX VSX1 VSX2 WT1 XBP1 YBX1 YY1 YY2 ZBED1 ZBTB18 ZBTB33 ZBTB4 ZBTB49 ZBTB6 ZBTB7A ZBTB7B ZEB1 ZFHX3 ZFX ZIC1 ZIC2 ZIC3 ZIC4 ZKSCAN1 ZKSCAN3 ZNF143 ZNF148 ZNF219 ZNF232 ZNF282 ZNF333 ZNF350 ZNF384 ZNF410 ZNF423 ZNF524 ZNF589 ZNF639 ZNF652 ZNF713 ZNF740 ZNF784 ZSCAN16 ZSCAN4
Column: EMMM-14-e14990-s009.xlsx-Sheet1-Unnamed_3
Caption: the GPR56high vs low group at an FDR of 10% (Fig 1F and Dataset **EV3**)  Dataset EV3  Click here for additional data file

Genes (204): ABCB1 ABCG2 ADGRA2 AKT1 AMER1 APC ARRB2 ASCL2 ATOH1 AXIN2 AXL BCL2 BIRC5 BMAL1 BMP4 BTRC CCND1 CCND2 CCNE1 CD44 CHD8 CLDN1 CNBP CPE CREBBP CSNK1A1 CSNK1D CSNK1E CSNK1G1 CSNK1G2 CSNK1G3 CSNK2A1 CTNNB1 CUL1 CUL3 DDIT3 DHH DISC1 DIXDC1 DKK1 DKK2 DKK4 DRD2 DVL1 ENC1 FBXW11 FGF18 FGF20 FGF4 FGF9 FN1 FOXA2 FOXM1 FOXN1 FRZB FST FZD2 FZD4 FZD5 FZD6 FZD7 FZD8 GAS1 GAST GJA1 GLI1 GLI2 GLI3 GNAS GNB1 GNG2 GPR153 GPR161 GPR17 GPR37 GREM1 GRK2 GRK5 GRK6 GSK3A GSK3B HDAC1 HDAC2 HES1 HHIP ID2 IFT172 IFT88 IHH INVS ISL1 JAG1 JAG2 JUN KIF3A KIF7 LAMC2 LBH LEF1 LEO1 LGALS3 LGR4 LGR5 LRP5 MAP2K1 MCC MERTK MET MITF MMP26 MMP7 MSL1 MTDH MTSS1 MYB MYC MYCBP MYCN NANOG NDP NEDD9 NKD1 NOS2 NPHP3 NRCAM PAF1 PAX6 PAX7 PAX9 PDX1 PIAS1 PKD1 POU5F1 PPARD PRKAA1 PRKAA2 PRKACA PRKCD PTCH1 PTCH2 PTTG1 RAB23 RBBP4 RBBP7 ROR2 RPS27A RUNX2 RYK S100A6 SALL4 SAP18 SAP30 SDC2 SENP2 SFRP2 SFRP4 SHH SIN3A SIN3B SMO SNAI1 SOST SOX17 SOX2 SOX9 SP5 SPOP STK36 SUFU TAX1BP3 TBX3 TCF3 TCF4 TCF7 TIAM1 TNFRSF11B TNKS2 TSPAN12 TWIST1 TWIST2 UBA52 UBB UBC VEGFA WLS WNT1 WNT10A WNT10B WNT11 WNT16 WNT2 WNT3A WNT4 WNT5A WNT5B WNT6 WNT7A WNT7B WNT8A WNT8B WNT9A WNT9B XPO1 YAP1
Column: EMMM-14-e14990-s008.xlsx-Sheet1-Dataset_EV6_Wnt_and_Hh_pathway_associated_genes_assessed_for_differential_expression_after_GPR56_KD
Caption: We therefore screened the RNA‐seq dataset for bona fide Wnt and Hh genes (Dataset **EV6**)  Dataset EV6  Click here for additional data file

Paper: PMC8988201
